Paper: PMC7000322
Source: Rummagene, which extracts columns of genes from supplementary tables. Genes are given as human symbols even where the study used another organism, and not in the table's order.

Column: 41436_2019_633_MOESM5_ESM.xlsx-Sheet1-Table_S5_Percentage_of_pathogenic_likely_pathogenic_variants_identified_via_gross_deletion_duplication_analysis; 41436_2019_Article_633.nxml--Gene
Caption: for 8.3% of PVs detected, though this varied widely by gene (Table 2, Table **S5**)  Supplementary Table S5
Genes (30): APC ATM BARD1 BMPR1A BRCA1 BRCA2 BRIP1 CDH1 CDKN2A CHEK2 GREM1 MLH1 MRE11 MSH2 MSH6 MUTYH NBN NF1 PALB2 PMS2 POLD1 POLE PTEN RAD50 RAD51C RAD51D SMAD4 SMARCA4 STK11 TP53

Column: 41436_2019_633_MOESM6_ESM.xlsx-Sheet1-Table_S6_Gene-specific_cancer_associations_derived_from_panel_cases_vs_gnomAD_NFE_reference_controls; 41436_2019_633_MOESM6_ESM.xlsx-Sheet1-Unnamed_11; 41436_2019_633_MOESM6_ESM.xlsx-Sheet1-Unnamed_22; 41436_2019_633_MOESM6_ESM.xlsx-Sheet1-Unnamed_33; 41436_2019_633_MOESM6_ESM.xlsx-Sheet1-Unnamed_44; and 1 more
Caption: among Caucasian cancer cases to non-Finnish European reference controls from gnomAD (Fig. 1, Table **S6**)  Supplementary Table S6
Genes (22): APC ATM BARD1 BRCA1 BRCA2 BRIP1 CDH1 CDKN2A CHEK2 MLH1 MRE11 MSH2 MSH6 NBN NF1 PALB2 PMS2 PTEN RAD50 RAD51C RAD51D TP53

Column: 41436_2019_633_MOESM9_ESM.xlsx-Table_S9-Table_S9_Clinical_characteristics_of_PV_carriers_not_meeting_BRCA1_2_or_Lynch_syndrome_testing_criteria
Caption: with PVs who did not meet either of these criteria are summarized in Table **S9**  Supplementary Table S9
Genes (25): ATM BARD1 BMPR1A BRCA1 BRCA2 BRIP1 CDH1 CDKN2A EPCAM GREM1 MLH1 MSH2 MSH6 NBN NF1 PALB2 PMS2 POLD1 PTEN RAD51C RAD51D SMAD4 SMARCA4 STK11 TP53
